Paper: PMC7759681
Gene lists read by software from the paper's tables and supplementary files (Rummagene). Names were converted to human gene symbols, whatever the organism studied; row order is not kept.

Column: Table_11.XLSX-Sheet1-Supplementary_table_11_The_expression_of_genes_in_prognostic_signatures_and_drug_sensitivity
Caption: significant correlation between the expression of PLCL1, SYCE2, PASK, and nelarabine (Figure 5C and **Supplementary Table 11**)  Click here for additional data file
Genes (8): CCDC15, CPZ, DNASE1L2, NUDT10, PASK, PLCL1, PRR5-ARHGAP8, SYCE2

Column: Table_7.XLSX-Sheet1-Supplementary_table_7_The_protein_and_protein_network_of_the_survival_related_different_expressed_genes
Caption: MSH2, ZFP36 and DUSP1, POLE and MCM2, and POLE and MSH2 (Figure 3D and **Supplementary Table 7**)  Click here for additional data file
Genes (74): ANKRD1, ARMCX1, BRIP1, CC2D2A, CCL14, CCL15, CCNF, CCT6A, CD36, CDC25A, CHAF1A, CIT, CLIP4, CLSPN, CNRIP1, CNTN1, COL4A5, COPZ2, COX7A1, CYSLTR1, DBF4B, DNAAF3, DTX4, DUSP1, EFNA3, EFNA4, ELOVL4, ENTPD6, EPB41L3, FBXL7, GHR, GTSE1, HASPIN, INCENP, KIF15, KIF18B, KIT, KLHL17, KNTC1, LMNB2, MAPK10, MASTL, MCM2, MICU3, MMRN1, NAA40, P2RY14, PASK, PHYHIP, PLA2G5, POLE, POLQ, PPP1R1B, QTRT2, RAD54L, RCC2, RECQL4, RMI1, RNASE2, S100B, SAMD12, SFMBT1, SOX17, SP6, SPATA13, TACC3, TFDP1, TFF1, TMEM201, TMEM63A, TTF2, UHRF1, WDR62, ZFP36

Column: Table_7.XLSX-Sheet1-Unnamed_1
Caption: MSH2, ZFP36 and DUSP1, POLE and MCM2, and POLE and MSH2 (Figure 3D and **Supplementary Table 7**)  Click here for additional data file
Genes (65): ACTC1, AGO2, BRIP1, CASP2, CCDC15, CCNF, CCNO, CDC25A, CDO1, CEP295, CHAF1A, CIT, CLIP4, CLSPN, CXCL3, DBF4B, DNAAF3, DTX4, DUSP1, DYNC1I1, EFNA3, FABP4, FAM81A, GTSE1, HASPIN, INCENP, KIF15, KIF18B, KIF24, KIT, KNTC1, LFNG, LMNB2, MAPK10, MCM2, METTL1, MSH2, MTBP, NAA25, NMB, P3H2, PDE1B, PFKFB2, POLE, POLQ, POLR1A, PPP1R1B, RAD54L, RBP7, RCC2, RGS2, RGS9, RMI1, SLC12A7, SLCO4A1, SOX9, TACC3, TBC1D31, TCF3, TFDP1, TFF1, TFF2, TMEM255A, TMEM63A, WDR62

Column: Table_4.XLSX-Sheet1-Supplementary_table_4_The_significant_survival_related_different_expressed_hub_genes_according_to_COX_regression_analysis_HR_risk_ratio
Caption: co-expression modules were significantly related to the risk ratio in STAD (Figure 3A and **Supplementary Table 4**)  Click here for additional data file
Genes (172): ABCA9, ACTC1, ADAMTS8, ADRB3, AEN, AGO2, ANKRD1, ARHGAP20, ARHGEF38, ARMCX1, ASPN, BMPER, BRI3BP, BRIP1, C11orf96, CASP2, CC2D2A, CCDC15, CCL14, CCL15, CCNF, CCNO, CCT6A, CD36, CDC25A, CDH19, CDO1, CEP295, CEP85, CHADL, CHAF1A, CIT, CKMT2, CLIP4, CLSPN, CNRIP1, CNTN1, COL4A5, COPZ2, COX7A1, CPZ, CXCL3, CYSLTR1, DBF4B, DNAAF3, DNASE1L2, DTX4, DUSP1, DYNC1I1, EFNA3, EFNA4, ELOVL4, ENTPD6, EPB41L3, FABP4, FAM111A, FAM229B, FAM81A, FAT3, FBXL7, FOXRED2, FOXS1, GGTA1, GHR, GPX3, GTSE1, HASPIN, HNF1A, HSPB2, INCENP, IYD, JAKMIP2, KCNK9, KIF15, KIF18B, KIF24, KIT, KLHL17, KMT5C, KNTC1, LFNG, LMNB2, LMO3, LRRC45, LYPD8, MAB21L2, MANEAL, MAPK10, MASTL, MCM2, MCTS2, METTL1, MFSD12, MICU3, MMRN1, MSH2, MTBP, MTPAP, NAA25, NAA40, NAALADL1, NALCN, NETO2, NMB, NUDT10, P2RY14, P3H2, PASK, PDE1B, PFKFB2, PHYHIP, PLA2G5, PLCL1, POLE, POLQ, POLR1A, PPFIA3, PPP1R1B, PRR5-ARHGAP8, QTRT2, RAB19, RAD54L, RBM12B, RBP7, RCAN2, RCC2, RCCD1, RECQL4, RGS2, RGS5, RGS9, RMI1, RNASE1, RNASE2, RNF43, RTN4R, S100B, SACK1H, SAMD12, SFMBT1, SHOX2, SLC12A7, SLC7A11, SLC9A9, SLCO4A1, SNCG, SOX14, SOX17, SOX9, SP6, SPATA13, SYCE2, TACC3, TAFA4, TBC1D31, TCEAL7, TCF3, TFDP1, TFF1, TFF2, TMEM100, TMEM200A, TMEM201, TMEM255A, TMEM63A, TTF2, UHRF1, WDR62, ZDHHC23, ZFP36, ZGRF1, ZNF367

Column: Table_10.XLSX-Sheet1-Unnamed_3
Caption: and the PLCL1 mutation frequency was more than 20% in STAD (Figure 5B and **Supplementary Table 10**)  Click here for additional data file
Genes (10): BMPER, CCDC15, CPZ, DNAAF3, DNASE1L2, NUDT10, PASK, PLCL1, PRR5-ARHGAP8, SYCE2

Column: Table_3.XLSX-Sheet1-Supplementary_table_3_The_enriched_genes_in_brown_and_blue_co-expression_modules_and_corresponding_mRNAsi_EREG-mRNAsi_and_module_membership
Caption: were 19 and 209 hub genes in the brown and blue co-expression modules, respectively (**Supplementary Table 3**)  Click here for additional data file
Genes (201): ABI3BP, ACTA2, ACTG2, ADAM33, ADAMTSL3, ADCY5, ADHFE1, AKAP6, ANGPTL1, ANGPTL7, ANK2, AOC3, APBB1, ARHGAP10, ARHGAP11A, ARHGEF25, ARHGEF26, ASB2, ATP1A2, ATP1B2, BARX1, BEND5, BHMT2, BUB1, BUB1B, C14orf132, C3orf18, C8orf88, CACNA1H, CAND2, CASQ1, CBX7, CC2D2A, CCDC69, CENPF, CFL2, CHRM2, CLIP3, CLMP, CNKSR2, CNN1, CNRIP1, CPED1, CRYAB, CSRP1, DAAM2, DACT3, DES, DIXDC1, DMD, DMPK, DNAJB5, DNAJC18, DSTN, DTNA, EML1, EPM2A, FAXC, FAXDC2, FBXL22, FBXL7, FERMT2, FHL1, FILIP1, FIRRM, FLNA, FLNC, FOXF1, FOXP2, FRRS1L, FXYD6, GNAO1, GPM6B, GPRASP1, GRIK5, GYPC, HAND2, HOXA4, HSPB6, HSPB7, HSPB8, INKA2, IRAG1, ITGA7, ITIH5, JAM2, JAM3, JPH2, KANK2, KCNB1, KCNMA1, KCNMB1, KIF14, KIF15, KIF18B, KIF4A, LDB3, LGI4, LIMS2, LMO1, LMOD1, MAGI2, MAMDC2, MAP6, MAPK10, MEIS1, METTL24, MFAP4, MICU3, MORN5, MRGPRF, MSRB3, MXRA7, MYH11, MYL9, MYLK, MYOCD, NACAD, NAP1L2, NCAPG, NCAPH, NCS1, NDN, NECAB1, NEGR1, NEXN, NFASC, NIBAN1, NKAPL, NOVA1, ORC6, PALLD, PDE2A, PDLIM3, PDZD4, PDZRN3, PDZRN4, PGM5, PGR, PKIG, PKNOX2, PLEKHO1, PLIN4, PLK4, PLN, PLP1, PNCK, POPDC1, PPP1R12B, PPP1R14A, PRELP, PRICKLE2, PRIMA1, PRKN, PRUNE2, PSD, PYGM, RAB9B, RACGAP1, RAD54L, RAI2, RBPMS2, RERG, RGMA, RHOB, RNF150, ROR2, SCN7A, SETBP1, SGO2, SHISAL1, SLC2A4, SMOC2, SMTN, SOBP, SORBS1, SPARCL1, SPEG, SSBP2, SSC5D, STON1, SVIL, SYNC, SYNM, SYNPO2, TACR2, TAGLN, TCEAL7, TGFB1I1, TMEM100, TMEM35A, TMOD1, TNS1, TPM1, TPM2, TPX2, TTK, WNT9A, XRCC2, ZFPM2, ZNF135
